Paper: PMC5506642
Source: Rummagene, which extracts columns of genes from supplementary tables. Genes are given as human symbols even where the study used another organism, and not in the table's order.

Column: main.nxml--Formula_code
Caption: The prepared matrix formulations were characterized for different physicochemical properties (**Table 2**)  Physical properties of the prepared matrix granule formulationsF1F2F3F4F5F6F7F8F9F10F11F12F13F14F15
Genes (10): ATP5PF, F10, F11, F12, F2, F3, F5, F7, F8, F9
